Gene lists read by software from the paper's tables and supplementary files (Rummagene). Names were converted to human gene symbols, whatever the organism studied; row order is not kept.

Genes (27): CD5, IL6, CR2, CD19, PTPRC, KLRB1, CD24, TNFRSF9, CD27, IL7R, SELPLG, PTGDR2, CD28, CCL7, CD34, CD69, IL3RA, CD14, CXCR5, CCR6, CD38, CD4, SDC1, NCAM1, CD8A, CCR7, THBD
Column: 415_2026_14202_MOESM1_ESM.docx-0-Antibody

Paper: PMC13672440
